Paper: PMC7530526
Gene lists read by software from the paper's tables and supplementary files (Rummagene). Names were converted to human gene symbols, whatever the organism studied; row order is not kept.

Column: banerji_et_al_2020_supplementary_table_s1_hallmark_myogenesis_gene_list_ddaa164.xlsx-Sheet1-Unnamed_1
Caption: disease status. The HALLMARK_MYOGENESIS gene set consists of 200 human genes associated with myogenesis (**Supplementary Material, Table S1**)  Click here for additional data file
Genes (200): MYH1, EIF4A2, SH3BGR, COX7A1, DES, RIT1, COL15A1, ITGB1, SORBS3, TPD52L1, SLN, CHRNA1, PLXNB2, SGCG, PKIA, EPHB3, AGRN, PGAM2, STC2, GNAO1, PTP4A3, CAV3, MYL3, MYL6B, ITGA7, SPHK1, ITGB5, GADD45B, MYL7, MYL1, TNNT3, SPEG, TAGLN, PPFIA4, MEF2A, ITGB4, AEBP1, LARGE1, SCHIP1, TSC2, PFKM, ADAM12, PVALB, LSP1, CACNG1, MAPRE3, TCAP, IFRD1, SGCA, RYR1, MB, CASQ2, ACHE, DMD, LAMA2, MYOZ1, MYBPC3, MYH9, PYGM, SH2B1, GSN, APOD, COL1A1, TNNT2, CDKN1A, SLC6A8, SPARC, ERBB3, NQO1, MYH2, MYH11, BHLHE40, SYNGR2, GAA, MRAS, LDB3, FABP3, TNNI1, PICK1, ANKRD2, NCAM1, MYH8, MEF2C, NAV2, MYL4, MYH3, TNNC1, FST, MYH7, BIN1, AK1, EFS, CRAT, COX6A2, HSPB2, NOS1, CKMT2, CRYAB, KCNH2, ACTA1, MYH4, TGFB1, GPX3, GJA5, MYBPH, ACTN3, FKBP1B, CHRNB1, KCNH1, SSPN, AKT2, COL3A1, DAPK2, MYOM1, ACSL1, ACTC1, CTF1, PDLIM7, COL6A2, HSPB8, TNNT1, TNNI2, ACTN2, ABLIM1, CNN3, IGFBP3, PSEN2, LPIN1, RB1, FOXO4, MEF2D, MYOG, PDE4DIP, PTGIS, FHL1, DTNA, TEAD4, REEP1, ENO3, PC, SGCD, MYL11, FXYD1, APLNR, CAMK2B, NOTCH1, PRNP, WWTR1, CKM, MAPK12, DMPK, SIRT2, CDH13, CKB, SMTN, OCEL1, PPP1R3C, HRC, KLF5, HBEGF, KIFC3, FGF2, SPDEF, DENND2B, COL6A3, BAG1, TPM2, CASQ1, MYF6, SORBS1, IGFBP7, APP, CHRNG, GABARAPL2, CSRP3, IGF1, COL4A2, MYOM2, TPM3, FLII, MYLK, MYO1C, ADCY9, AGL, FDPS, BDKRB2, SPTAN1, ATP2A1, TNNC2, CLU, MYL2, CACNA1H, CFD, SCD, SVIL, VIPR1, CD36, ATP6AP1, HDAC5, SOD3
